Gene lists read by software from the paper's tables and supplementary files (Rummagene). Names were converted to human gene symbols, whatever the organism studied; row order is not kept.

Genes (144): A1BG, A2M, ACTB, AGT, AHSG, ALB, ALDOA, AMBP, APCS, APOA1, APOA2, APOA4, APOE, APOH, ATP6AP1, AZGP1, B2M, B4GALT1, BASP1, BTN1A1, C1R, C1S, C3, C6, C7, C8B, C9, CALR, CD14, CD36, CD59, CFB, CFD, CFH, CFI, CFL1, CHI3L1, CLEC3B, CLU, CRISP3, CSN1S1, CSN2, CSN3, CTSB, CTSZ, CUTA, DAG1, DSG1, DSP, ENO1, ENO3, ERAP1, F2, FABP3, FETUB, FGA, FGB, FGFBP1, FGG, FN1, FOLR1, GC, GDI2, GLG1, GNPTG, GP2, GSN, HBB, HP, HPX, HSP90AA1, HSPA13, HSPA5, HSPA8, IDH1, ITIH1, ITIH2, ITIH4, JCHAIN, JMJD1C, KNG1, KRT1, KRT79, LALBA, LAP3, LBP, LDHB, LPL, LPO, LRG1, LTF, MAP4K2, MFGE8, MMP9, MSTN, MUC15, NME2, NPC2, NR5A1, NRP2, NUCB1, NUCB2, ORM1, OS9, P4HB, PAEP, PEBP1, PFN1, PGLYRP1, PIGR, PLG, PPIA, PRDX4, PSAP, PTGDS, RAC1, RBP4, RHOA, RIDA, RNASE1, RNASE4, SAA1, SCN2A, SDF4, SELENOF, SERPINA1, SERPINA3, SERPINB1, SERPINF1, SERPINF2, SIL1, SLC38A10, SLX4, SPP1, TALDO1, TF, THBS1, TPI1, TTR, UBC, WFDC2, XDH, YWHAB, YWHAZ
Column: pone.0116710.s002.xlsx-Table_S2-Gene_name
Caption: 88%; PLG by 95% and KNG1 by 93% after three days as shown in **S2 Table**  Full data of the identified and quantified proteins in all samples.(XLSX)  Click here for additional data file

Genes (97): A1BG, A2M, ACTB, AGT, AHSG, ALB, AMBP, APCS, APOA1, APOA4, APOE, APOH, AZGP1, B2M, B4GALT1, BTN1A1, C1S, C3, C6, C7, C9, CD14, CD36, CD59, CFB, CFD, CFH, CFI, CLEC3B, CLU, CSN1S1, CSN2, CSN3, CTSZ, DAG1, ENO1, F2, FABP3, FETUB, FGA, FGB, FGFBP1, FGG, FN1, FOLR1, GC, GP2, GSN, HBB, HP, HPX, HSPA5, HSPA8, IDH1, IGSF3, ITIH1, ITIH2, ITIH4, JCHAIN, JMJD1C, KNG1, KRT79, LALBA, LBP, LDHB, LPO, LRG1, LTF, MFGE8, MSTN, NPC2, NUCB1, NUCB2, ORM1, PAEP, PIGR, PLG, PRDX4, PSAP, PTGDS, RNASE1, RNASE4, SAA1, SCN2A, SDF4, SERPINA1, SERPINA3, SERPINF1, SERPINF2, SIL1, SPP1, TF, THBS1, TTR, UBC, WFDC2, XDH
Column: pone.0116710.s003.xlsx-Table_S3-Unnamed_1
Caption: All data are made available through S1–**S3**  Correlation coefficients between all proteins identified.(XLSX)  Click here for additional data file

Paper: PMC4333125
